Paper: PMC12896296
Gene lists read by software from the paper's tables and supplementary files (Rummagene). Names were converted to human gene symbols, whatever the organism studied; row order is not kept.

Column: 12875_2025_Article_3135.nxml-Table_3-ID
Genes (7): CD36, GP2, GP5, GP6, GP9, GTPBP1, S100A10
